Paper: PMC2957853
Gene lists read by software from the paper's tables and supplementary files (Rummagene). Names were converted to human gene symbols, whatever the organism studied; row order is not kept.

Column: PD2011-827693.nxml--Gene
Caption: sequence variations in the genes coding for the heavy and light chains of ferritin [**2**]  Allelic frequencies of the sequence variations identified in CP and IRP-2 genes in sNFT patientsNBIAFTLFTHFTMTCPIRP2
Genes (5): IREB2, FTL, FTH1, FTMT, CP
